Paper: PMC12422864
Gene lists read by software from the paper's tables and supplementary files (Rummagene). Names were converted to human gene symbols, whatever the organism studied; row order is not kept.

Column: 2277191.f1.docx-2-Gene_Symbol
Genes (317): AAK1 ABL2 ACAD10 ADAM17 ADCY6 ADCYAP1 ADGRL3 AFF1 AGBL3 AGPAT5 AKAP1 ALG10B ALPL AMMECR1 ANGPT4 ANK3 ANKRD6 ANKS6 AP1S2 AP3M1 ARC ARHGAP32 ARHGAP5 ARL13B ARMC1 ARRDC3 ARSJ ASB15 ASPH ATAD1 ATAD2 ATG10 ATMIN ATP1B1 ATP6AP2 ATP6V0A2 ATP8A2 ATXN1 ATXN7L3 AZI2 BAZ1A BBIP1 BCL11A BCL9 BEST3 BORCS7 BTBD1 CACNA1E CALM2 CAMK1D CAPRIN1 CASK CBLN2 CD24 CD274 CENPF CHIC2 CHMP7 CHODL CHTF8 CLASP2 CLCN4 CLCN5 CLIC4 CLOCK CNEP1R1 CNOT4 COG8 COL6A5 COPS8 CREBBP CRLF3 CTDSPL2 CTXN3 CYLC2 DACH1 DBN1 DBT DCPH1 DGKH DIPK1C DNAH9 DNAJB4 DNAJC27 DOK3 DOK6 DPH6 DSE DUSP10 DYNC1I1 DYRK2 EID1 EIF1AX ELOVL5 ERCC6L2 ERICH5 FAM168A FAM171B FBXO30 FGG FILIP1L FLRT3 FOXC1 FOXG1 FRMD4B GABPB2 GANAB GEMIN5 GEN1 GLS GNAL GOLGA7B GPC6 GPR161 GRHL1 GSTCD GTF2F2 HAPLN1 HDAC6 HECTD2 HIPK1 HNMT HOXA10 HOXA5 HPDL HS3ST3A1 IFT52 IGLON5 IL1RAP IL6ST INHBC INSIG2 INSR IRF2BPL ITGAM ITIH5 JAG1 JAK2 JMY KCNH5 KCNJ2 KCNMA1 KDM2B KDM3B KIAA1217 KIAA1958 KIF5C KLF3 KLF7 KMT2C KMT2E KPNA6 KSR2 LAMA1 LATS1 LDHA LEMD3 LIMCH1 LIN7C LPGAT1 LSM14A LYPD6 MAP3K5 MAP4 MARCHF1 MCEE MEF2A MGAT3 MGAT4A MIER3 MKX MMADHC MORC3 MPC2 MRPS33 MTDH MTERF3 MTX3 MYBL1 NABP1 NCF2 NDFIP2 NDST1 NEXMIF NFASC NFIA NFIB NPR1 NPTX1 NR1I2 NR4A1 NRAS NUP42 ORMDL3 PAFAH1B1 PAFAH1B2 PCDHB6 PCGF5 PDZD8 PELI1 PGAM4 PHF13 PKP2 PLXNA2 POGLUT3 PPM1K PPP3CA PPTC7 PRAMEF18 PRDM1 PRDX6 PRICKLE2 PRKAA2 PRKRA PROSER1 PTK2B RAB11B RALGAPB RAP1B RBM11 RFX3 RHD RIC3 RIMS3 ROR1 SCOC SDHC SEC23A SEC24D SEC62 SELENOF SELL SGCD SGCZ SH3BGRL SH3RF1 SHPRH SIRT1 SIRT5 SLC12A5 SLC1A2 SLC22A15 SLC25A20 SLC30A9 SLC35A3 SLC6A17 SLITRK5 SMARCA1 SMG1 SMG7 SMIM14 SNX19 SNX4 SOX4 SP100 SP3 SPAST SPIN1 SPRY3 SSBP2 STAG2 STK3 STON1-GTF2A1L STXBP3 STXBP5 STXBP5L SULT1C2 TASOR TBC1D32 TCEA1 TDP2 TFAP2A TFCP2 TIPRL TMCC1 TMEM150C TMEM170B TMEM39A TMEM65 TMX3 TNIP1 TNRC18 TNS1 TRIP4 TSGA10 TSLIG2 TTYH2 TXNDC17 TXNRD1 UBXN4 UHRF2 USP30 USP53 USP6NL VSTM2B WBP2NL WDFY3 WDR45B WSB2 ZBTB20 ZBTB33 ZC3H12C ZNF117 ZNF202 ZNF254 ZNF326 ZNF33A ZNF396 ZNF426 ZNF521 ZNF551 ZNF75A ZNF770 ZNF782 ZNF793 ZNF80 ZNF800

Column: 2277191.f1.docx-2-Gene_Symbol_1
Genes (309): A1CF ADAMTS19 ADORA1 AFF3 AFG1L AGO3 AHR ALX4 AMER2 ANKMY2 ANKRD13A ANKRD6 ANOS1 APLN AQP2 ARCN1 ARHGAP26 ARHGEF28 ARID1A ARL13B ASH2L ASNSD1 ASTN1 BBX BCOR BICRA BMF BNC2 BRINP3 C11orf87 C18orf54 C1orf216 C1orf56 C20orf202 C5orf63 CACNG8 CBLN2 CCDC89 CDK5R1 CDK6 CELF2 CFAP65 CHD7 CHKA CLCN3 CLIC5 COL4A1 CPEB2 CPEB4 CRIM1 CRY2 CSTF2 CTNNB1 DBN1 DCAF7 DCLK1 DCUN1D4 DDIAS DDX6 DEPP1 DGKG DGKH DHRS12 DLX4 DMD DMTF1 DNAJB7 DPP10 DUSP19 DYNC1LI1 DYNC2H1 DYNLL1 EBLN2 EIF1 EIF4ENIF1 ELK4 EMCN EMP2 ENKUR EPAS1 EPM2AIP1 ERC2 ERICH1 ETFDH ETV1 EZH1 FAM234B FAR1 FBXO32 FBXO45 FGF13 FOS FOXC1 FOXD1 FOXJ3 GADL1 GAN GDAP2 GFPT2 GK5 GLCCI1 GLI1 GPATCH2L GPR162 GPR62 GREM1 GRIA4 GRK3 GSTZ1 HAPLN1 HAUS6 HCFC2 HECA HERPUD2 HIPK2 HIVEP3 HNRNPF HNRNPH1 ICE1 IMPA1 IRF2 ITPR1 KCNB1 KCNC2 KCNK10 KCNN3 KCTD12 KCTD15 KDM2A KLF12 KLHL15 KLHL5 KPNB1 LDLRAD4 LIN28B LMTK2 LRRC28 LRRC57 LRRTM3 MAP1B MAP3K20 MAPK14 MARCHF5 MARCHF9 MARF1 MCHR2 MDFIC MKRN1 MMD2 MMGT1 MOBP MORC3 MSL1 MVB12B MYO5A MYRFL MYT1L NALF1 NDFIP1 NDFIP2 NFIA NFIC NIN NMD3 NNAT NOA1 NR4A3 NR6A1 NSD2 NSF NSG2 OAZ1 OLFM3 OLFML2A OPA3 OPRM1 OXR1 P2RY10 P4HB PAGR1 PAPOLG PCDH10 PCDHB6 PCTP PCYOX1L PDF PDGFC PELI2 PGGT1B PGPEP1 PHACTR3 PHF13 PKP2 PLPP3 PMAIP1 PNPLA3 POU2AF2 PPM1E PPP1CB PPP2R5E PPRC1 PRKAG2 PTGER2 PWWP2A PXN RAB1A RAB3IP RANBP3 RBM27 REV3L RFWD3 RFXANK RHOBTB3 RLF ROBO1 RPTN RREB1 RSU1 RWDD1 SEMA3E SERINC3 SF3B1 SGK1 SH3KBP1 SHANK1 SLC25A40 SLC30A7 SLC35B3 SLC6A19 SLFN13 SLITRK2 SMPD3 SNX2 SNX27 SNX8 SPPL3 SPTBN1 SRF SRSF1 SSR3 STK35 STMP1 STON2 STRBP TAB2 TANC1 TARS2 TASOR2 TCF21 TENT4B THAP5 THSD4 THY1 TIAM2 TIFA TLCD4 TLK2 TMEM179 TMEM38B TNRC6B TOGARAM1 TRA2B TRAF3 TSPAN7 TSPAN8 TSPYL1 TTC14 TTLL2 TTLL4 TVP23C TXNRD3 UBE2N UBE2W UBR3 UBR4 UHRF1 USF3 USH1G USH2A USP18 USP31 UVRAG VCL VDAC2 VPS36 VPS52 VSTM4 XPR1 YOD1 YTHDF3 ZBTB20 ZBTB43 ZEB2 ZFTRAF1 ZMYND11 ZNF138 ZNF208 ZNF248 ZNF266 ZNF367 ZNF440 ZNF493 ZNF521 ZNF544 ZNF675 ZNF763 ZNF91 ZNF99 ZSWIM5
